Gene lists read by software from the paper's tables and supplementary files (Rummagene). Names were converted to human gene symbols, whatever the organism studied; row order is not kept.

Genes (6): C2, C3, C4A, C5, C6, C7
Column: ijms-26-03187.nxml-Table_2-Clone

Paper: PMC11989747
